Paper: PMC5420430
Source: Rummagene, which extracts columns of genes from supplementary tables. Genes are given as human symbols even where the study used another organism, and not in the table's order.

Column: JIR2017-2157247.nxml--Unnamed_0
Caption: convalescent phase of the infection compared to their expression levels in the control group (**Table 7**)  Cytokine profile of different phases of erysipelas infectionPhaseGroup 1IL-1βConvalescentCCL11IL-2RαHGFCXCL9TRAILGroup 2IL-7IL-8PDGF-BBCCL4CXCL12Group 3IL-5IL-6IL-9IL-10IL-13IL-15IL-17G-CSFGM-CSFCXCL10CCL2CCL3VEGFrMIFSCFSCGF-βGroup 4IL-1raIL-2IL-4IL12 (p70)FGFIFN-γCCL5TNF-αIL-3IL12 (p40)IL-16IL-18CCL27CXCL1IFN-α2CCL7β-NGF
Genes (29): IL15, IL10, IL9, CCL7, CXCL1, IL2, IL18, MIF, IL1RN, IL6, IL1B, CCL3, IL13, IL7, CCL27, IL17A, TNFSF10, CXCL12, IL4, HGF, CCL2, KITLG, CCL11, CXCL9, CXCL10, CCL4, CCL5, IL5, IL3

Column: JIR2017-2157247.nxml--Cytokine
Genes (5): HGF, IL1B, CCL5, IL7, IL17A
